Paper: PMC3698527
Gene lists read by software from the paper's tables and supplementary files (Rummagene). Names were converted to human gene symbols, whatever the organism studied; row order is not kept.

Column: JEM_20122426.pdf-4-Protein; JEM_20122426.nxml--Unnamed_15
Caption: acid at every peptide position of the W2D4L5 positional scanning library. As shown in **Table 2**  Human peptides screened for the ability to stimulate the AV22 and AV9 Be-specific T cell hybridomasSPTBunnamedSPTBN1PRRT3PLXNA2PLXNA4PLXNA3
Genes (6): SPTBN1, PLXNA3, SPTB, PRRT3, PLXNA4, PLXNA2
